Paper: PMC5903487
Source: Rummagene, which extracts columns of genes from supplementary tables. Genes are given as human symbols even where the study used another organism, and not in the table's order.

Column: ccid-11-161.nxml--Gene
Genes (15): AHCY BNC2 DRD2 EDEM2 EIF2S2 EIF6 EXOC2 GGT7 HERC2 IRF4 ITCH MAP1LC3A MITF PROCR RALY
